Paper: PMC11322377
Gene lists read by software from the paper's tables and supplementary files (Rummagene). Names were converted to human gene symbols, whatever the organism studied; row order is not kept.

Column: 13402_2024_930_MOESM12_ESM.xlsx-Sheet1-Unnamed_1
Genes (27): BTN3A1, CD226, CD27, CD28, CD40, CD40LG, CD70, CD96, CEACAM1, ICOS, ICOSLG, IL2RA, KIR2DL4, KIR2DS1, KIR2DS2, KIR2DS3, KIR2DS4, KIR2DS5, KIR3DS1, TNFRSF12A, TNFRSF18, TNFRSF4, TNFRSF9, TNFSF14, TNFSF18, TNFSF4, TNFSF9

Column: 13402_2024_930_MOESM17_ESM.xlsx-Apoptosis_gene-Unnamed_1
Genes (87): AIFM1, AKT1, AKT2, AKT3, APAF1, ATM, BAD, BAX, BCL2, BCL2L1, BID, BIRC2, BIRC3, CAPN1, CAPN2, CASP10, CASP3, CASP6, CASP7, CASP8, CASP9, CFLAR, CHP1, CHP2, CHUK, CSF2RB, CYCS, DFFA, DFFB, ENDOD1, ENDOG, EXOG, FADD, FAS, FASLG, IKBKB, IKBKG, IL1A, IL1B, IL1R1, IL1RAP, IL3, IL3RA, IRAK1, IRAK2, IRAK3, IRAK4, MAP3K14, MYD88, NFKB1, NFKBIA, NGF, NTRK1, PIK3CA, PIK3CB, PIK3CD, PIK3CG, PIK3R1, PIK3R2, PIK3R3, PIK3R5, PPP3CA, PPP3CB, PPP3CC, PPP3R1, PPP3R2, PRKACA, PRKACB, PRKACG, PRKAR1A, PRKAR1B, PRKAR2A, PRKAR2B, PRKX, RELA, RIPK1, TNF, TNFRSF10A, TNFRSF10B, TNFRSF10C, TNFRSF10D, TNFRSF1A, TNFSF10, TP53, TRADD, TRAF2, XIAP

Column: 13402_2024_930_MOESM17_ESM.xlsx-ME_tan-Table_S10_All_genes_used_in_this_study_for_different_modules
Genes (80): A1CF, ACSM2A, ACSM2B, ADH1A, ADH1C, ADH4, ADH6, AHSG, ALB, ALDOB, AMBP, ANGPTL3, ANGPTL8, APOA1, APOA2, APOB, APOF, APOH, C4BPB, C9, CCDC198, CCL16, CDHR5, CREB3L3, CROCC2, CRP, CYP1A2, CYP2A6, CYP2C8, CYP2C9, CYP2E1, CYP3A4, CYP4A11, CYP8B1, DAO, DIO1, F11, F2, FABP1, FGG, FGL1, FTCD, G6PC1, GLYAT, GYS2, HJV, HNF4A, HP, HPD, HPR, HPX, HRG, IGFBP1, ITIH1, ITIH2, KNG1, MOGAT3, MROH5, ORM1, ORM2, OTC, PAH, PLG, PRAP1, PROC, RBP4, SAA4, SERPINA10, SERPINA6, SERPINC1, SLC10A1, SLC22A7, SLC25A47, SLC39A5, SMLR1, TAT, TM4SF4, TMPRSS6, UGT2B15, VTN

Column: 13402_2024_930_MOESM17_ESM.xlsx-ME_salmon-Table_S10_All_genes_used_in_this_study_for_different_modules
Genes (72): APOL2, APOL6, B2M, BATF2, BST2, BTN3A1, BTN3A2, BTN3A3, CMPK2, CXCL11, DDX60, DDX60L, DHX58, DTX3L, EPSTI1, ERAP1, GBP3, HELZ2, HERC5, HERC6, HLA-C, IFI27, IFI35, IFI44, IFI44L, IFI6, IFIH1, IFIT1, IFIT2, IFIT3, IFIT5, IFITM1, IFITM3, IRF7, ISG15, LAP3, MX1, NMI, OAS1, OAS2, OAS3, OASL, PARP12, PARP14, PARP9, PLSCR1, PML, PSMB8, RIGI, RNF213, RSAD2, RTP4, SAMD9, SAMD9L, SLFN5, SP100, SP110, STAT1, STAT2, TAP1, TAP2, TLR3, TRIM14, TRIM21, TRIM34, TRIM5, TRIM69, UBE2L6, USP18, WARS1, XAF1, ZNFX1

Column: 13402_2024_930_MOESM17_ESM.xlsx-ME_royalblue-Table_S10_All_genes_used_in_this_study_for_different_modules
Genes (43): ADAM9, AGPAT5, ASH2L, BAG4, BNIP3L, CCDC25, CHMP7, CNOT7, DCTN6, DDHD2, ELP3, ENTPD4, ERI1, ERICH1, ERLIN2, FZD3, GOLGA7, GSR, GTF2E2, INTS10, KAT6A, KCTD9, LEPROTL1, LSM1, MAK16, MCPH1, MTMR9, NSD3, PCM1, PLPBP, POFUT3, POLR3D, PPP2CB, PPP2R2A, PPP3CC, SARAF, TACC1, TM2D2, TNKS, UBXN8, VPS37A, WRN, XPO7

Column: 13402_2024_930_MOESM17_ESM.xlsx-ME_red-Table_S10_All_genes_used_in_this_study_for_different_modules
Genes (269): A4GALT, ABCC9, ABI3BP, ACKR1, ACKR3, ACTA2, ACVRL1, ADAM12, ADAMTS10, ADAMTS12, ADAMTS2, ADAMTSL2, ADCY4, ADGRF5, ADGRL4, ANGPTL2, ANPEP, AOC3, APLNR, ARHGEF15, ASPN, BCL6B, BGN, BICC1, C2CD4B, CALCRL, CALHM5, CCDC3, CCDC80, CCL14, CCM2L, CCN4, CD248, CD34, CD93, CDH11, CDH23, CDH5, CFH, CHST7, CILP, CLDN5, CLEC14A, CLEC3B, CMA1, CNN1, COL10A1, COL12A1, COL14A1, COL15A1, COL1A1, COL1A2, COL21A1, COL3A1, COL4A1, COL4A2, COL5A1, COL5A2, COL6A1, COL6A2, COL6A3, COMP, COX4I2, CPA3, CREB3L1, CRISPLD2, CYP1B1, CYYR1, DCN, DIPK2B, DLL4, DMRT3, DOC2B, DPT, DSE, EBF1, ECM2, ECSCR, EDNRA, EFEMP1, EGFL6, ELN, ENG, ENPEP, EPAS1, ERG, ESAM, EXOC3L1, EYA2, F13A1, F2RL3, FAM110D, FAM124B, FAM162B, FBLN1, FBLN2, FBN1, FCER1A, FGD5, FGF7, FHL5, FIBIN, FILIP1, FILIP1L, FLT4, FNDC1, FOXS1, GALNT16, GGT5, GJA4, GJA5, GLIS2, GLT8D2, GPIHBP1, GPR4, GSTM5, GUCY1A1, GUCY1B1, HECW2, HEG1, HEPH, HIC1, HIGD1B, HSPA12B, HTRA3, ID3, IGF2, IGFBP4, IL1R1, INMT, IRAG1, ISLR, ITGA11, ITGBL1, JAM2, JCAD, KANK3, KCNJ8, KCNMB1, KDR, LAMA2, LDB2, LFNG, LMOD1, LOXL1, LRRC15, LTBP2, LUM, MECOM, MEOX1, MFAP4, MFAP5, MMP19, MMRN1, MMRN2, MRC2, MRGPRF, MS4A2, MXRA5, MXRA8, MYCT1, MYH11, MYOCD, NEURL1B, NHSL2, NID2, NOTCH3, NOTCH4, NPNT, NUAK1, OLFML1, OLFML2B, OMD, OR51E1, PALD1, PARM1, PCDH12, PCDH17, PDE1B, PDE2A, PDGFB, PDGFRA, PDGFRB, PDGFRL, PDLIM1, PDPN, PEAR1, PECAM1, PI16, PLA2G2A, PLAC9, PLAU, PLVAP, PLXDC1, PLXDC2, PODN, PODXL, POSTN, PREX2, PRND, PRR29, PTGIR, PTPRB, PYGM, RAB31, RAI2, RAMP3, RARRES2, RASGRF2, RASL12, RGCC, RGS7BP, ROBO4, ROR2, RUNX1T1, S1PR1, S1PR3, SELE, SELP, SEMA3F, SEMA3G, SEMA5B, SFRP2, SFRP4, SLCO2A1, SLIT3, SMOC2, SOX17, SOX18, SPNS2, SPON1, SRL, STEAP4, SULF1, SULF2, SVEP1, SYNDIG1, TACR1, TAGLN, TAL1, TBX15, TCF4, TCIM, TEK, TFPI, TGFB3, THY1, TIE1, TINAGL1, TLL1, TMEM119, TNXB, TP53I11, TRPC6, TSHZ2, TSPAN18, TSPAN2, UNC5A, UNC5B, USHBP1, VCAN, VEGFC, VGLL3, VSTM4, VWF, WNT2, XPNPEP2, ZNF366, ZNF423

Column: 13402_2024_930_MOESM17_ESM.xlsx-ME_purple-Table_S10_All_genes_used_in_this_study_for_different_modules
Genes (63): BTF3, CCNB1IP1, COMMD6, EEF1A1, EEF1B2, EIF3F, EIF3M, EIF4B, IGBP1, LETMD1, NACA, NOA1, POLR1D, RPL10A, RPL11, RPL14, RPL15, RPL17, RPL19, RPL21, RPL22, RPL23, RPL23A, RPL24, RPL26, RPL27, RPL27A, RPL3, RPL30, RPL31, RPL32, RPL34, RPL35A, RPL36A, RPL39, RPL4, RPL41, RPL5, RPL6, RPL7, RPL9, RPLP0, RPS10, RPS12, RPS13, RPS14, RPS15A, RPS17, RPS18, RPS20, RPS21, RPS23, RPS24, RPS25, RPS27, RPS27A, RPS29, RPS3A, RPS6, RPS7, RPS8, RPSA, TPT1

Column: 13402_2024_930_MOESM17_ESM.xlsx-ME_pink-Table_S10_All_genes_used_in_this_study_for_different_modules
Genes (92): ARHGEF39, ASF1B, AUNIP, AURKA, AURKB, BIRC5, CCNB1, CCNE1, CCNF, CDC20, CDC25A, CDC25C, CDC45, CDC6, CDCA3, CDCA4, CDCA5, CDCA8, CDT1, CENPA, CENPM, CENPO, CENPW, CHAF1A, CIT, CNOT9, CTPS1, DBF4B, E2F1, E2F2, EME1, ESPL1, FANCA, FEN1, FOXM1, GINS2, GTSE1, HASPIN, HAUS8, HNRNPL, HROB, INCENP, IQGAP3, KIF18B, KIF22, KIF2C, KIFC1, KPNA2, LMNB2, MCM2, MCM5, MCM7, MKI67, MYBL2, NCAPD2, NCAPH, ORC1, PIMREG, PKMYT1, PLK1, POC1A, POLA2, POLE, PTTG1, RAD51, RAD54L, RANBP1, RCC1, RFC2, RMI2, RNASEH2A, SACK1D, SAE1, SAPCD2, SPAG5, SPC24, SRRT, TACC3, TCF19, TEDC2, TICRR, TIMELESS, TK1, TPX2, TRAIP, TROAP, TUBA1B, TUBA1C, UBE2C, UHRF1, WDR62, ZWINT

Column: 13402_2024_930_MOESM17_ESM.xlsx-ME_orange-Table_S10_All_genes_used_in_this_study_for_different_modules
Genes (29): AKAP14, C6orf118, CFAP107, CFAP276, CFAP52, CIMIP5, DCLK3, DRC1, DRC7, EBF2, FAM43B, FAM81B, FBXO39, FOXJ1, MORN5, NRK, NTRK1, PCDH8, PGR, RBFOX3, RSPH4A, SHISA6, SLC16A12, SLC22A16, SPAG6, TEKT1, VWA3A, VWA3B, WDR38

Column: 13402_2024_930_MOESM17_ESM.xlsx-ME_midnightblue-Table_S10_All_genes_used_in_this_study_for_different_modules
Genes (58): AASDHPPT, ACAT1, ALG9, ALKBH8, AMOTL1, ANKRD42, ARCN1, ARHGEF12, BACE1, BUD13, CBL, CCDC15, CEP164, CUL5, CWF19L2, DCUN1D5, DDX10, DDX6, DLAT, EED, FDX1, FYRD1, HINFP, IFT46, JRKL, KMT2A, MAML2, MED17, MTMR2, NCAPD3, NFRKB, NKAPD1, NPAT, PAFAH1B2, POGLUT3, PPP2R1B, PUS3, RBM7, REXO2, RNF214, RPUSD4, SC5D, SDHD, SIK2, SIK3, SIRAL1, SNX19, SRSF8, STT3A, TBCEL, TMEM218, UBE4A, USP28, YAP1, ZBTB44, ZNF202, ZPR1, ZW10

Column: 13402_2024_930_MOESM17_ESM.xlsx-ME_magenta-Table_S10_All_genes_used_in_this_study_for_different_modules
Genes (91): ABHD17B, ABITRAM, AGTPBP1, ALG2, ANP32B, AUH, BCOR, BICD2, BRD3, C9orf78, C9orf85, CAMSAP1, CARNMT1, CDC14B, CDK5RAP2, CEP78, CTNNAL1, DDX31, DNAJC25, ECPAS, EHMT1, ELP1, ERP44, EXOSC2, FAM120A, FAM120AOS, FANCC, FBXW2, FKTN, FUBP3, GAPVD1, GLE1, GNAQ, GNG10, GOLGA1, GOLGA2, GPR107, GTF3C4, HNRNPK, HSDL2, IARS1, INIP, INVS, ISCA1, KIF27, MAPKAP1, MEGF9, MRPL50, NAA35, NCBP1, NIPSNAP3A, PABIR1, PDCL, PHF2, POLE3, PPP6C, PRPF4, PRRC2B, PSMD5, PTAR1, QNG1, QSOX2, RAB14, RABGAP1, RAD23B, RBM18, RC3H2, RNF20, SECISBP2, SET, SETX, SPIN1, SPTLC1, STRBP, STX17, TEX10, TMEM245, TRMO, TSC1, TSTD2, TTF1, TTLL11, UBQLN1, XPA, ZBTB34, ZBTB43, ZBTB5, ZBTB6, ZFAND5, ZNF189, ZNF510

Column: 13402_2024_930_MOESM17_ESM.xlsx-ME_lightyellow-Table_S10_All_genes_used_in_this_study_for_different_modules
Genes (44): ADCK5, ARHGAP39, BOP1, C8orf82, COMMD5, CPSF1, CYC1, DGAT1, EEF1D, EXOSC4, FBXL6, GFUS, GLI4, GPAA1, GRINA, HGH1, HSF1, LRRC14, MAF1, MROH1, NAPRT, NDUFB9, PPP1R16A, PUF60, PYCR3, RECQL4, SCRIB, SHARPIN, SLC33A2, SLC39A4, SLC52A2, THEM6, TIGD5, TONSL, TOP1MT, TRAPPC9, TSNARE1, VPS28, ZC3H3, ZFP41, ZFTRAF1, ZNF517, ZNF696, ZNF707

Column: 13402_2024_930_MOESM17_ESM.xlsx-ME_lightgreen-Table_S10_All_genes_used_in_this_study_for_different_modules
Genes (31): ARL14EPL, ASIC2, BTBD17, CDC14C, CFAP221, CUX2, DCHS2, DMRT1, DNAJC5G, FOXA2, GBX1, HAND1, HEPACAM2, HYDIN, ISX, KIAA1210, LGI1, LOXHD1, NANOG, NANOGP8, NDST4, NXPH2, SIAH3, SOST, SP7, TAC1, TCF21, TCF24, TMEM35A, TTBK1, WT1

Column: 13402_2024_930_MOESM17_ESM.xlsx-ME_lightcyan-Table_S10_All_genes_used_in_this_study_for_different_modules
Genes (41): EEF1G, EEF2, EIF3G, FBL, IMPDH2, MFSD1, NOP53, PCYT1A, QARS1, RACK1, RPL10, RPL12, RPL13, RPL13A, RPL18, RPL18A, RPL28, RPL29, RPL35, RPL36, RPL37, RPL37A, RPL38, RPL7A, RPL8, RPLP1, RPLP2, RPS11, RPS15, RPS16, RPS19, RPS2, RPS28, RPS3, RPS4X, RPS5, RPS9, SLC25A6, UBA52, UXT, ZNF581

Column: 13402_2024_930_MOESM17_ESM.xlsx-ME_grey60-Table_S10_All_genes_used_in_this_study_for_different_modules
Genes (48): ACSM6, AWAT1, AWAT2, CYP2B6, CYP4F2, CYP4F8, DGAT2L6, ELOVL3, FA2H, GPRC5D, HMGCS2, HSD17B2, HSD3B1, KRT27, KRT31, KRT32, KRT34, KRT39, KRT40, KRT73, KRT81, KRT85, KRT86, KRTAP1-5, KRTAP2-3, KRTAP5-1, KRTAP5-10, KRTAP5-7, KRTAP5-8, KRTAP5-9, LOC100653049, LYG2, MOGAT2, P2RY4, PADI4, PDE6A, PDZK1, PGLYRP2, PM20D1, SEC14L6, SERPINA11, SGK2, SLCO4C1, TCHH, THRSP, TMEM238L, VSIG8, VTCN1

Column: 13402_2024_930_MOESM17_ESM.xlsx-ME_greenyellow-Table_S10_All_genes_used_in_this_study_for_different_modules
Genes (60): ACSBG2, ADAMTS18, AIPL1, AQP10, ARID3C, ARMS2, ASCL4, CCKBR, CDH22, CFAP57, CGB7, CLDN19, CLVS2, COL4A6, CPA6, CYP2W1, DACH1, DLG2, EDN2, ERICH5, FGFR2, FOXI3, GCGR, GLI1, GLI2, GPHA2, GRM4, GRM6, IGSF9, KIF12, LAMB4, LGR5, LGR6, NKX1-2, NTF4, PDYN, PIK3C2G, PTCH2, PTPRT, RBFOX1, RIMBP2, RNF183, SAMD11, SCNN1G, SELENOV, SEZ6L, SH3GL3, SLC1A6, SLC6A4, SNCAIP, SNTG2, SULT1E1, TBX1, TCEAL5, UGT3A2, VIPR1, WFIKKN2, WNT3A, WNT8B, ZBBX

Column: 13402_2024_930_MOESM17_ESM.xlsx-ME_green-Table_S10_All_genes_used_in_this_study_for_different_modules
Genes (217): ABCB11, ACHE, ACKR5, ADGRE3, ADRA1A, ADRA2A, AICDA, AIRE, ALPK2, ANGPTL6, ANKRD29, ANKRD33B, ANKRD55, ANO9, ARL5C, ARMH1, ART4, BACH2, BANK1, BCL11A, BEND4, BLK, BORCS8-MEF2B, BTN1A1, C10orf105, C10orf143, C12orf42, C7, CACNA1F, CACNA1I, CACNG3, CARNS1, CBFA2T3, CCL21, CCR6, CD19, CD1B, CD1C, CD1E, CD22, CD40LG, CD79B, CDX1, CELA1, CFHR1, CHST4, CIB3, CLEC17A, CLEC4C, CLEC4F, CLEC4G, CLEC4M, CLNK, CLU, CNR2, CNTNAP2, COL4A3, COL4A4, COLQ, CR1, CR2, CRB2, CRIP3, CRIPTO, CTC1, CXCR5, DDX4, DGKE, DNAJB13, DNASE1L3, DNTT, DTX1, ELL3, ERFL, ERMN, EXOC3L4, FAM151A, FAM170B, FAM177B, FAM209A, FAM209B, FAM216B, FAM221B, FCAMR, FCER2, FCRL1, FCRL2, FCRL4, FFAR3, FLT3, FOXD4L3, FOXI2, FUT7, GAPT, GCNT4, GCSAM, GDF7, GHRL, GLP2R, GNG8, GP1BA, GP5, GPA33, GPR15, GRAP, GRAPL, HEMGN, HMSD, HSF5, IL17REL, IL2, IL22RA2, IL23A, IL24, IL40, ILDR1, INSM1, IRAG2, IRGM, ITIH1, ITIH4, IZUMO1R, IZUMO4, KBTBD8, KEL, KLHL33, KLRF1, KRT72, LAT, LCN10, LCN8, LILRA4, LINGO3, MEF2B, MORN3, MS4A1, MYBPC2, MYMX, NCR3, NIBAN3, NPHS1, NT5DC4, OCM, OR13A1, OR52N4, OR5K2, P2RX2, P2RX5, PACSIN1, PAPLN, PARP15, PASK, PAX5, PDE7A, PIK3C2B, PLAC8, PLEKHD1, PLEKHG7, PLGLB1, POPDC2, PTTG2, RASA4, RASA4B, RASGRP2, RASL11A, REELD1, RGS13, RHEX, RIPOR3, RSPO1, S100Z, SCT, SERPINA9, SHISA3, SHISA8, SHISAL2A, SIDT1, SIGLEC6, SLC12A3, SLC22A3, SLC23A1, SLC26A7, SLFN14, SNAP91, SPATA32, SPATC1, SPIB, SPIC, SPINK2, SPNS3, SSTR3, STAB2, STAP1, STIMATE-MUSTN1, STK26, TCF7, TCL1A, TIMD4, TLR10, TMEM130, TMEM131L, TMEM95, TMIGD2, TNFRSF13B, TNFRSF13C, TNFRSF25, TNFSF11, TREML1, TREML2, TTC9, TXK, UGT2B17, UPK3A, VPREB3, VRTN, VSIG1, ZCCHC18

Column: 13402_2024_930_MOESM17_ESM.xlsx-ME_darkturquoise-Table_S10_All_genes_used_in_this_study_for_different_modules
Genes (38): ADGRF1, AGR2, AQP4, B3GNT6, C4BPA, CAPN13, CAPN8, CLDN18, CTSE, CXCL17, CYP2B6, CYP4B1, FOLR1, HNF1B, KLHDC7A, KRT19, KRT7, LRRN4, MISP, MSLN, MUC1, MUC4, NAPSA, NKX2-1, PGC, PRR15L, SACK1E, SCGB3A1, SCGB3A2, SCTR, SFTA2, SFTPA1, SFTPA2, SFTPB, SFTPD, SLC34A2, SLC44A4, TMC5

Column: 13402_2024_930_MOESM17_ESM.xlsx-ME_darkred-Table_S10_All_genes_used_in_this_study_for_different_modules
Genes (29): ADAMTS19, ASXL3, BMP3, BRINP3, CNTN5, DDC, FRRS1L, GABRG1, GHRHR, GPR22, GUCY2F, HS3ST4, KCND2, LMX1A, MAGEE2, MUSK, NEXMIF, NOTO, PCDH10, POM121L2, PTPRD, RSPH14, RXFP2, SLC1A2, SLITRK3, SYT16, TMEM72, TTC6, VSX2

Column: 13402_2024_930_MOESM17_ESM.xlsx-ME_darkgrey-Table_S10_All_genes_used_in_this_study_for_different_modules
Genes (31): ANGPTL5, C11orf16, C11orf87, C1orf87, CCDC187, CCDC60, CDHR4, CFAP100, CYP2F1, DNAH12, DNAI2, ECT2L, FRMPD2, GAS2L2, GSTA2, HHLA2, HOATZ, KERA, MAP3K19, MUC5AC, PTX4, RIMS1, SCGB1A1, SEC14L3, SLC35D3, SPMIP6, STMND1, TMEM190, TMEM212, TUBA4B, TXNDC2

Column: 13402_2024_930_MOESM17_ESM.xlsx-ME_darkgreen-Table_S10_All_genes_used_in_this_study_for_different_modules
Genes (29): AADAC, ALKAL2, AS3MT, ATP4A, CIMIP2B, CPB1, CSDC2, CYP11A1, CYP17A1, CYP21A2, FCN2, GCKR, GIPC2, GSTA1, HSD3B2, KCNK3, MAP3K15, MGARP, MRAP, NR0B2, NR1H4, NR5A1, NXPH1, PON1, RGN, RXFP3, SLC16A9, STAR, SULT2A1

Column: 13402_2024_930_MOESM17_ESM.xlsx-ME_cyan-Table_S10_All_genes_used_in_this_study_for_different_modules
Genes (48): ABCC6, AMY2A, ASB5, ATP13A5, BPIFA2, BPIFB2, C9orf152, CA6, CLDN10, DMBT1, ELAPOR1, ELF5, FAM3D, FUT6, FXYD2, GDF5, HTN1, HTN3, KLK1, LPO, LRRC26, MFSD6L, MPO, NXPE1, NXPE2, NXPE4, OLFM4, PIGR, PIP, PLIN5, PRB2, PRB3, PRB4, PRH2, SLC13A2, SLC13A5, SLC26A9, SLC5A5, SMIM22, SPDEF, STATH, TCEAL6, TJP3, TMEM213, TMEM61, TPPP2, TRPV6, ZG16B

Column: 13402_2024_930_MOESM17_ESM.xlsx-ME_brown-Table_S10_All_genes_used_in_this_study_for_different_modules
Genes (579): A2ML1, AADACL2, ABCA12, ABCG4, ABTB3, ACE2, ACER1, ACKR2, ACP7, ADGRF4, ADH7, ADTRP, AKR1B10, AKR1B15, AKR1C2, ALDH3A1, ALDH3B2, ALOX12, ALOX12B, ALOX15B, ALOXE3, ALS2CL, ANKK1, ANKRD35, ANXA8, ANXA8L1, AP1M2, AQP3, AQP5, ARG1, ARHGAP40, ARHGEF37, ARHGEF4, ARL14, ARL4D, ARSF, ASPG, ASPRV1, ASS1, ATP12A, ATP13A4, ATP2C2, ATP6V1C2, B3GNT3, B3GNT8, BARX2, BBOX1, BCL2L10, BEST2, BICDL2, BNC1, BNIPL, BPIFC, BSPRY, BUB1B-PAK6, C15orf62, C19orf33, C1orf116, C1orf210, C5orf46, C6orf132, C6orf15, CA12, CA2, CALB2, CALML3, CALML5, CAMSAP3, CAPNS2, CASP14, CASZ1, CBLC, CCDC120, CD164L2, CD1A, CD207, CD24, CDA, CDC42BPG, CDC50B, CDH16, CDH26, CDHR1, CDS1, CDSN, CEACAM19, CEACAM5, CEACAM6, CERS3, CES4A, CFAP251, CHMP4C, CHP2, CIDEA, CIMAP2, CITED4, CKMT1A, CKMT1B, CLCA2, CLCA4, CLDN4, CLIC3, CLTB, CMKLR2, CNFN, CNGB1, CNKSR1, CNOT12, COL17A1, COL23A1, COL7A1, COXFA4L2, CPA4, CRABP2, CRB3, CRCT1, CRYBG2, CST6, CSTA, CTSV, CWH43, CXADR, CXCL14, CXCR2, CYP2C18, CYP4F12, CYP4F22, CYP4F3, CYSRT1, DAPL1, DEFB1, DEGS2, DENND2C, DGAT2, DHRS1, DIO2, DLX3, DMKN, DNAH17, DNASE1L2, DSC1, DSC2, DSC3, DSG1, DSG3, DSP, DUOX1, DUOXA1, EDDM13, EFNA3, EGFR, EGLN3, EHF, ELF3, ELMO3, ELMOD1, ELOVL4, ENDOU, EPB41L4B, EPGN, EPHA1, EPHB6, EPHX3, EPN3, EPPK1, EPS8L1, ESRP2, ESYT3, EVPL, EXPH5, F2RL1, F3, FAAH2, FABP5, FADS6, FAM110C, FAT2, FBXW10B, FERMT1, FETUB, FGF11, FGF22, FGFBP1, FGFR3, FHIP1A, FLG, FLG2, FOXE1, FOXN1, FOXQ1, FRMPD1, FUT1, FUT2, FUT3, FZD10, GABRE, GALNT6, GBP6, GCOM1, GDA, GDPD2, GDPD3, GGT6, GJA1, GJB2, GJB3, GJB4, GJB5, GJB6, GLTP, GLTPD2, GNA15, GPR15LG, GPR78, GPR87, GPRIN2, GPT2, GPX2, GRB7, GRHL1, GRHL2, GRHL3, GSDMA, GSDMC, HAL, HAS3, HCAR2, HCAR3, HDC, HEPHL1, HES2, HOPX, HOXA9, HOXB1, HRNR, HS3ST6, HTR3A, HYAL4, ID1, IFFO2, IGFL1, IGFL2, IGFL3, IL1RN, IL20RA, IL20RB, IL22RA1, IL36B, IL36G, IL36R, IL36RN, IL37, IMPA2, INAVA, IPPK, IQANK1, IRF6, IRX2, IRX4, ITGB4, ITGB6, IVL, JUP, KCNJ15, KCNJ18, KCNK1, KCNK6, KCNK7, KCTD11, KDF1, KLC3, KLF4, KLF5, KLK10, KLK11, KLK12, KLK13, KLK14, KLK5, KLK6, KLK7, KLK8, KLRG2, KPRP, KRT1, KRT10, KRT14, KRT15, KRT16, KRT17, KRT2, KRT23, KRT24, KRT3, KRT5, KRT6A, KRT6B, KRT6C, KRT75, KRT77, KRT78, KRT79, KRT80, KRT9, KRTDAP, LAD1, LAMA3, LAMC2, LARGE2, LCE1B, LCE1C, LCE2A, LCE3D, LCE4A, LCE5A, LCN2, LGALS9B, LGALS9C, LIPG, LIPM, LIPN, LLGL2, LMTK3, LORICRIN, LRATD1, LRG1, LRRC8E, LTB4R, LTB4R2, LY6D, LY6G6C, LYLDT1, LYNX1, LYPD2, LYPD3, LYPD5, LYPD6B, MAB21L3, MAB21L4, MAL2, MALL, MAP7, MAPK13, MARVELD2, MARVELD3, MASP1, MAST4, MMP10, MMP27, MMP28, MMP7, MPIG6B, MPP7, MPZL2, MPZL3, MSMB, MUCL1, MYOM3, NCCRP1, NDRG4, NEBL, NECTIN1, NECTIN4, NHSL3, NIPAL1, NIPAL4, NKPD1, NLRP10, NLRX1, NMU, NRARP, OTOP2, OTUB2, OVOL1, OVOL2, P2RY2, PADI1, PAK6, PCP4L1, PDZK1IP1, PERP, PGLYRP3, PGLYRP4, PI3, PIP5KL1, PITPNM3, PITX1, PKP1, PKP3, PLA2G2F, PLA2G3, PLA2G4D, PLA2G4E, PLA2G4F, PLCD1, PLCH2, PLD2, PLEKHG6, PLEKHN1, PNLIPRP3, PNPLA1, POF1B, POU2F3, PPL, PPP1R13L, PPP1R14C, PPP2R2C, PROM2, PRRG2, PRSS22, PRSS27, PRSS3, PRSS8, PSAPL1, PSORS1C2, PTGS1, PTK6, PYDC1, RAB25, RAB27B, RAB3D, RAET1E, RAET1G, RAET1L, RAPGEFL1, RASAL1, RASSF10, RBBP8NL, RBP1, RDH12, RDH16, RHBDL2, RHCG, RHOD, RHOV, RIMS3, RNASE7, RNF222, RNF223, RNF225, RNF227, RNF39, RPTN, S100A12, S100A14, S100A2, S100A7, S100A7A, S100A8, S100A9, S100P, S1PR5, SACK1A, SACK1B, SACK1C, SACK1F, SACK1G, SBSN, SCEL, SCNN1A, SCNN1B, SDC1, SDCBP2, SDR16C5, SDR42E1, SDR9C7, SERPINA12, SERPINB12, SERPINB13, SERPINB2, SERPINB3, SERPINB4, SERPINB5, SERPINB7, SFN, SGPP2, SH2D3A, SH3RF2, SLC10A6, SLC15A1, SLC18A3, SLC22A23, SLC2A1, SLC39A2, SLC46A2, SLC47A2, SLC5A1, SLC6A11, SLC6A14, SLC6A2, SLPI, SLURP1, SMIM5, SMPD3, SOWAHB, SOX15, SOX21, SOX7, SP6, SPACA4, SPINK5, SPINK6, SPINK7, SPINK9, SPINT1, SPINT2, SPRR1A, SPRR1B, SPRR2A, SPRR2B, SPRR2D, SPRR2E, SPRR2F, SPRR2G, SPTLC3, SPTSSB, ST14, STARD5, STON2, STX19, SULT2B1, SUSD4, SYT8, TACC2, TACSTD2, TENM2, TFCP2L1, TGM1, TGM3, TGM5, THEM5, TINCR, TIPE3, TM7SF2, TMEM125, TMEM154, TMEM184A, TMEM40, TMEM45A, TMEM45B, TMEM79, TMPRSS11D, TMPRSS11E, TMPRSS11F, TMPRSS13, TMPRSS4, TNNT2, TNS4, TP53AIP1, TP63, TPRG1, TPSAB1, TPSB2, TREX2, TRIM10, TRIM15, TRIM16, TRIM29, TRIM7, TRPV3, TTC22, TUBA4A, TUFT1, UGT1A6, UPK1B, USH1G, VSIG10L, VSNL1, WFDC12, WFDC5, WNT3, WNT4, WNT7A, XDH, XKRX, ZBTB7C, ZC3H12A, ZNF185, ZNF750

Column: 13402_2024_930_MOESM17_ESM.xlsx-ME_blue-Table_S10_All_genes_used_in_this_study_for_different_modules
Genes (1086): ABCB1, ABCC3, ABCD2, ABCG1, ABI3, ACAP1, ACE, ACP2, ACRBP, ACSL5, ACSL6, ACY3, ADA, ADA2, ADAM19, ADAM28, ADAM8, ADAMDEC1, ADAP1, ADAP2, ADCY7, ADGRE1, ADGRF3, ADGRG5, ADORA2A, AGAP2, AIF1, AIM2, AKAP5, AKNA, ALDH2, ALOX5, ALOX5AP, ALPL, AMIGO2, AMPD3, ANKRD22, ANXA2R, AOAH, AOX1, APBB1IP, APOBEC3A, APOBEC3A_B, APOBEC3D, APOBEC3F, APOBEC3G, APOBEC3H, APOBR, APOL1, APOL3, APOL4, AQP9, ARAP2, ARHGAP15, ARHGAP25, ARHGAP27, ARHGAP30, ARHGAP4, ARHGAP45, ARHGAP9, ARHGDIB, ARHGEF1, ARHGEF3, ARHGEF6, ARID5A, ARL11, ARL4C, ARRB2, ARRDC2, ARRDC5, ASB2, ASCL2, ASGR2, ASMT, ASPHD2, ATF5, ATG16L2, ATG7, ATP2A3, ATP8B4, BASP1, BATF, BATF3, BCAS4, BCL11B, BCL2L14, BCL3, BICDL1, BIN1, BIN2, BIRC3, BLNK, BTG1, BTG2, BTK, BTLA, C11orf21, C16orf54, C19orf38, C1QA, C1QB, C1QC, C1R, C1RL, C1S, C1orf162, C1orf54, C2, C3, C3AR1, C4A, C4B, C4orf50, C5AR1, C5AR2, CALHM6, CAMK1D, CAPZB, CARD11, CARD9, CARMIL2, CASP10, CASP4, CASP5, CASS4, CBLB, CBLN3, CCDC170, CCDC200, CCDC69, CCDC88B, CCDC88C, CCL1, CCL19, CCL2, CCL22, CCL23, CCL24, CCL3, CCL3L1, CCL3L3, CCL4, CCL4L1, CCL4L2, CCL5, CCL7, CCL8, CCND2, CCNI2, CCR1, CCR2, CCR3, CCR4, CCR5, CCR7, CCR8, CCR9, CCRL2, CD101, CD14, CD160, CD163, CD163L1, CD180, CD1D, CD2, CD200R1, CD209, CD226, CD244, CD247, CD27, CD274, CD28, CD300A, CD300C, CD300E, CD300LB, CD300LF, CD33, CD37, CD38, CD3D, CD3E, CD3G, CD4, CD40, CD48, CD5, CD52, CD53, CD5L, CD6, CD68, CD69, CD7, CD70, CD72, CD74, CD80, CD82, CD83, CD84, CD86, CD8A, CD8B, CD8B2, CD96, CDC42SE2, CEACAM21, CEACAM4, CEBPA, CEBPE, CERKL, CETP, CFB, CFD, CFLAR, CFP, CGAS, CHI3L1, CHI3L2, CHMP4A, CHST15, CIITA, CIMAP1B, CISH, CLEC10A, CLEC12A, CLEC2B, CLEC2D, CLEC4A, CLEC4D, CLEC4E, CLEC5A, CLEC6A, CLEC7A, CLEC9A, CLIC2, CLIC5, CLSTN3, CMIP, CMKLR1, CNN2, CORO1A, CORO7, COTL1, COXFA4L3, CP, CPA5, CR1L, CRIP1, CRTAM, CRYBB1, CRYBG1, CSF1, CSF1R, CSF2RA, CSF2RB, CSF3R, CSK, CST7, CTLA4, CTSC, CTSH, CTSS, CTSW, CX3CR1, CXCL10, CXCL12, CXCL13, CXCL16, CXCL9, CXCR3, CXCR4, CXCR6, CYBA, CYBB, CYBC1, CYFIP2, CYLD, CYP2S1, CYRIA, CYSLTR1, CYTH1, CYTH4, CYTIP, DAPK2, DAPP1, DBH, DEF6, DENND1C, DENND2D, DENND3, DEPP1, DGKA, DGKZ, DGLUCY, DHRS3, DHRS9, DNAJC5B, DOCK11, DOCK2, DOCK8, DOK1, DOK2, DOK3, DPEP2, DPYD, DRAM1, DTHD1, DUSP2, DUSP29, DYSF, EAF2, EBI3, ECEL1, EFHD2, EGR2, EHD1, EID3, EIF4E3, ELF4, ELL2, ELMO1, EMB, ENPP7, ENTPD1, EOMES, EPHB2, ERAP2, ESR1, ETV7, EVI2A, EVI2B, EVL, FAM107B, FAM110A, FAM117A, FAM163B, FAM20A, FAM78A, FAS, FASLG, FBP1, FBXO6, FCAR, FCER1G, FCGR1A, FCGR2B, FCGR3A, FCHO1, FCHSD2, FCMR, FCN1, FCRL3, FCRL6, FDCSP, FERMT3, FFAR4, FGD2, FGD3, FGD6, FGL2, FGR, FKBP5, FLI1, FLT3LG, FLVCR2, FMNL1, FMNL3, FMO2, FNBP1, FOLR2, FOXP1, FOXP3, FPR1, FPR2, FPR3, FRAT1, FTL, FUCA1, FUT4, FYB1, GAB3, GADD45B, GADD45G, GALM, GATA3, GBGT1, GBP1, GBP2, GBP4, GBP5, GCH1, GCNT1, GFI1, GGTA1, GIMAP1, GIMAP2, GIMAP4, GIMAP5, GIMAP6, GIMAP7, GIMAP8, GIPR, GLIPR1, GLIPR2, GLRX, GLUL, GMFG, GMIP, GNGT2, GNLY, GPBAR1, GPR132, GPR141, GPR160, GPR171, GPR174, GPR18, GPR183, GPR25, GPR31, GPR33, GPR34, GPR35, GPR65, GPR68, GPR82, GPR84, GPSM3, GRAP2, GRB2, GRIN3A, GRIPAP1, GRK2, GSDMB, GTSF1L, GZMA, GZMB, GZMH, GZMK, GZMM, HAAO, HACD4, HAMP, HAPLN3, HAVCR1, HAVCR2, HCK, HCLS1, HCST, HDAC7, HEATR9, HERPUD1, HHEX, HK3, HLA-A, HLA-B, HLA-DMA, HLA-DMB, HLA-DOA, HLA-DOB, HLA-DPA1, HLA-DPB1, HLA-DQA2, HLA-DQB1, HLA-DQB2, HLA-DRA, HLA-DRB1, HLA-DRB5, HLA-E, HLA-F, HMHB1, HMOX1, HPSE, HS3ST3B1, HSD11B1, HSH2D, HTRA4, HVCN1, ICAM1, ICAM2, ICAM3, ICOS, ID2, IDO1, IDO2, IFI30, IFITM2, IFNG, IFNL1, IGFLR1, IGSF6, IKBKE, IKZF1, IKZF2, IKZF3, IL10, IL10RA, IL10RB, IL12B, IL12RB1, IL15, IL15RA, IL16, IL17C, IL17RA, IL18, IL18BP, IL18R1, IL18RAP, IL21, IL21R, IL26, IL27, IL2RA, IL2RB, IL2RG, IL32, IL33, IL34, IL3RA, IL4I1, IL4R, IL7, IL7R, IL9R, INPP5D, INSL3, IPCEF1, IQGAP2, IRAK2, IRF1, IRF2, IRF3, IRF5, IRF8, IRF9, ISCU, ISG20, ITGA4, ITGAD, ITGAE, ITGAL, ITGAM, ITGAX, ITGB2, ITGB7, ITK, ITM2A, JAK1, JAK2, JAK3, JAKMIP1, JAML, KCNA3, KCNE3, KCNJ1, KCNJ5, KCNK13, KCNQ1, KCTD15, KIAA0040, KIF19, KIF21B, KIR2DL4, KIR3DL2, KLF2, KLHDC7B, KLHL6, KLRB1, KLRC1, KLRC2, KLRC3, KLRC4, KLRC4-KLRK1, KLRD1, KLRG1, KLRK1, KMO, KSR1, LAG3, LAIR1, LAIR2, LAMP3, LAPTM5, LAT2, LBH, LCK, LCP1, LCP2, LGALS2, LGALS9, LGMN, LILRA1, LILRA2, LILRA5, LILRA6, LILRB1, LILRB2, LILRB3, LILRB4, LILRB5, LIM2, LIMD2, LIPA, LMO2, LOC102723996, LOC102725035, LOC107987425, LOC107987462, LOC110384692, LPAR5, LPXN, LRRC25, LRRK1, LSP1, LST1, LTA, LTB, LY75, LY75-CD302, LY86, LY9, LYL1, LYN, LYZ, MAFB, MAN1A1, MAN1C1, MAP3K14, MAP3K8, MAP4K1, MARCHF1, MARCO, MAST3, MATK, MBD2, MCUB, MEFV, MFNG, MGAT4A, MICB, MILR1, MLKL, MMP25, MMP9, MNDA, MOB3A, MOB3C, MPEG1, MPP1, MRC1, MS4A14, MS4A4A, MS4A6A, MS4A7, MSR1, MYB, MYBPC3, MYCL, MYD88, MYO1A, MYO1F, MYO1G, MYO7A, NAAA, NAGK, NAIP, NBEAL2, NCEH1, NCF1, NCF2, NCF4, NCKAP1L, NCOR2, NCR1, NECAP2, NELL2, NEURL3, NEUROG3, NEXN, NFAM1, NFKB2, NFKBIA, NFKBID, NHERF1, NINJ2, NKG7, NLRC3, NLRC4, NLRC5, NLRP1, NLRP3, NLRP6, NMRK1, NOD2, NPL, NR1H3, NTNG2, NUAK2, NUBP1, OLR1, ORMDL3, OSCAR, OSM, OSTF1, OTOF, OTULINL, OXER1, P2RY10, P2RY12, P2RY13, P2RY14, P2RY6, P2RY8, PAOX, PARP8, PARVG, PATL2, PCED1B, PDCD1, PDCD1LG2, PDE6B, PDE6G, PEAK3, PGGHG, PHF11, PHOSPHO1, PHYKPL, PIK3AP1, PIK3CG, PIK3IP1, PIK3R5, PIK3R6, PILRA, PIM1, PIPOX, PKD2L1, PLA2G2D, PLA2G7, PLAAT2, PLAAT4, PLCB2, PLCG2, PLCL2, PLCXD2, PLD4, PLEK, PLEKHF1, PLEKHO1, PMCH, PNRC1, POLD4, POU2F2, PPM1M, PPP1R16B, PRAM1, PRDM1, PRDM8, PREX1, PRF1, PRKCB, PRKCH, PRKCQ, PRKD2, PRR5L, PSD4, PSMB10, PSMB9, PSME1, PSME2, PSTPIP1, PSTPIP2, PTAFR, PTCRA, PTGDR, PTGDS, PTGER2, PTGER4, PTK2B, PTPN18, PTPN22, PTPN6, PTPN7, PTPRC, PTPRE, PTPRN2, PTPRO, PYHIN1, RAB19, RAB20, RAB37, RAB39B, RAB42, RAB8A, RAC2, RARRES1, RASAL3, RASGEF1A, RASGEF1B, RASGRP1, RASGRP3, RASGRP4, RASSF2, RASSF4, RASSF5, RBM38, RBM47, RBP5, RCSD1, REC8, RELB, RELT, RFFL, RFTN1, RGL4, RGS18, RGS19, RGS9, RHOF, RHOG, RHOH, RHOU, RILPL2, RIPK3, RIPOR2, RNASE2, RNASE6, RNASET2, RNF166, RPS6KA1, RRAS, RSPO3, RTN1, RTP5, RUFY4, S1PR4, SAMD3, SAMHD1, SAMSN1, SASH3, SCARF1, SCIMP, SCPEP1, SDS, SECTM1, SEL1L3, SELENOP, SELL, SELPLG, SEMA4A, SEMA4D, SEPTIN1, SEPTIN6, SERPINA1, SERPINB1, SERPINB9, SERPINF2, SERPING1, SFMBT2, SH2B2, SH2D1A, SH2D2A, SH2D3C, SIGLEC1, SIGLEC10, SIGLEC11, SIGLEC14, SIGLEC16, SIGLEC5, SIGLEC7, SIGLEC8, SIGLEC9, SIPA1, SIRPB1, SIRPB2, SIRPD, SIRPG, SIT1, SKAP1, SLA, SLA2, SLAMF1, SLAMF6, SLAMF7, SLAMF8, SLC11A1, SLC15A3, SLC1A3, SLC25A28, SLC25A45, SLC25A53, SLC27A2, SLC29A3, SLC2A5, SLC2A6, SLC31A2, SLC32A1, SLC38A1, SLC38A5, SLC40A1, SLC43A2, SLC46A3, SLC49A3, SLC6A7, SLC7A7, SLC8A1, SLC8B1, SLC9A9, SLCO2B1, SLFN11, SLFN12L, SLFN13, SMAP2, SMCO4, SMIM43, SMTNL1, SNAI3, SNX20, SNX29, SOCS1, SOCS3, SOD2, SOWAHD, SP140, SP140L, SPI1, SPN, SPOCK2, SQOR, SRGN, SSTR2, ST6GALNAC4, ST8SIA4, STAB1, STAC3, STAT4, STK17B, STX11, STX4, STXBP2, STYK1, SUCNR1, SUSD3, SUSD6, SYK, SYNGR2, SYTL1, SYTL3, TAGAP, TAPBP, TAPBPL, TARP, TASL, TBC1D10C, TBX21, TBXAS1, TC2N, TCAF2, TCIRG1, TESPA1, TFEB, TFEC, TGFB1, TGM2, THEMIS, THEMIS2, TICAM2, TIFA, TIFAB, TIGIT, TIPE2, TLDC2, TLR1, TLR2, TLR4, TLR5, TLR6, TLR7, TLR8, TM6SF1, TMC8, TMCC3, TMEM106A, TMEM150B, TMEM156, TMEM176A, TMEM176B, TMEM273, TMEM37, TMEM52B, TMIGD3, TMSB4X, TMT1A, TNF, TNFAIP2, TNFAIP3, TNFAIP8, TNFRSF10A, TNFRSF11B, TNFRSF18, TNFRSF1B, TNFRSF4, TNFRSF8, TNFRSF9, TNFSF10, TNFSF13, TNFSF13B, TNFSF14, TNFSF18, TNFSF8, TNIP1, TNIP3, TNNI2, TOGARAM2, TOR4A, TOX, TOX2, TPK1, TPST2, TRAF1, TRAF3IP3, TRAFD1, TRANK1, TRAPPC3L, TRAT1, TREM2, TRERF1, TRIM22, TRIM59, TRIM8, TRPM2, TSC22D3, TSPAN32, TSPAN33, TSTD1, TTC16, TTC24, TTC39B, TTC7A, TVP23A, TXLNB, TXNIP, TYMP, TYROBP, UBA7, UBASH3A, UBD, UCP2, UNC13D, UNC93B1, VAMP5, VAMP8, VASP, VAV1, VCAM1, VMO1, VNN1, VNN2, VOPP1, VSIG4, VSIR, WAS, WDFY4, WIPF1, WNT1, WNT10A, XCL1, XCL2, XCR1, XIRP1, ZAP70, ZBED2, ZBP1, ZBTB32, ZC3H12D, ZFP36L2, ZMYND15, ZNF101, ZNF385A, ZNF683, ZNF80, ZNF831
